Source: Rummagene, which extracts columns of genes from supplementary tables. Genes are given as human symbols even where the study used another organism, and not in the table's order.

Genes (5): PLAC8, SUPT20H, C12orf57, C7, C6
Column: v1.xml-Table_I-Subject_Number; v1.xml-Table_IV-Subject

Paper: PMC2633105
